Paper: PMC10767510
Source: Rummagene, which extracts columns of genes from supplementary tables. Genes are given as human symbols even where the study used another organism, and not in the table's order.

Column: main.nxml--Gene_symbol
Caption: CC and NC tissue samples (with faint or strong bands indicating a positive case). **Table 4**  Summary of the positive expressions of the FTHL17, PRM2, CABYR, CPXCR1, ADAM29, and CABS1 genesFTHL17PRM2CABYRCPXCR1ADAM29CABS1
Genes (7): CABYR CABS1 CPXCR1 FTHL17 PRM2 GAPDH ADAM29

Column: main.nxml--Gene
Genes (6): FTHL17 ADAM29 PRM2 CPXCR1 CABYR CABS1
